Paper: PMC7367357
Source: Rummagene, which extracts columns of genes from supplementary tables. Genes are given as human symbols even where the study used another organism, and not in the table's order.

Column: 13287_2020_1797_MOESM1_ESM.docx-0-Name_of_gene
Caption: Supplementary Table S**1**  Additional file 1: Table S1. Primer sequences used for real time RT-PCR. Figure S1. Light microscopic images of cell aggregates on days 1 and 21. Figure S2.COL1A1 and COL2A1 expression in MSCs aggregate cultures. The expression of COL1A1 and COL2A1 in [MSC/KGN-MP] Agg group and [MSC] Agg in the chondrogenic medium compared to the control (cell aggregate). The ratio of COL2/COL1 expression showed the effects of KGN in hyaline cartilage formation. Figure S3. Cell viability of MSCs at various concentrations of curcumin (0, 10, 20, 30 and 40 μM) was examined by MTT assay for 48 h. Data are shown as mean ± SD, **p < 0.01; ****p < 0.0001
Genes (9): ACAN COL10A1 COL1A1 COL2A1 GAPDH MMP1 MMP13 RUNX2 SOX9
